Paper: PMC12282962
Gene lists read by software from the paper's tables and supplementary files (Rummagene). Names were converted to human gene symbols, whatever the organism studied; row order is not kept.

Column: NH-27-296.nxml-Table_2-Genes
Genes (8): ATP2B2, ATP1B1, ATP1A2, ATP6V1B2, ATP6V0A4, ATP6V1B1, ATP1A3, DNAH8
